Paper: PMC13813598
Gene lists read by software from the paper's tables and supplementary files (Rummagene). Names were converted to human gene symbols, whatever the organism studied; row order is not kept.

Column: 12935_2026_4454_MOESM3_ESM.xlsx-Sheet1-Table_S1_qPCR_and_Specific_Methylation_PCR_Sequence
Genes (10): GADD45G CDKN1C CD82 GADD45A CDKN2D PLK3 PLK2 CCNE2 SUCLG2 IGFBP3
